Paper: PMC6462839
Gene lists read by software from the paper's tables and supplementary files (Rummagene). Names were converted to human gene symbols, whatever the organism studied; row order is not kept.

Column: epi-10-1445-s2.xlsx-FADV_6-gene
Caption: Click here for additional data file
Genes (56): ADAMTS10, AHDC1, ALDH1B1, ARGFX, CARD10, CES1, COL4A2, CSRP2, DAB1, DOCK2, DOK7, DRD5, EPDR1, EPHX1, GALNT9, GNA12, HIF3A, IFT70A, IRX6, JAKMIP3, KRTAP2-4, LDHAL6A, LMAN2, LMF1, LRRC10B, MAP3K8, MINK1, MKNK2, MMS19, N4BP1, N4BP2L1, NDUFA7, NOM1, OBSCN, OPCML, PCDHB2, PCDHB5, PCNT, PDE6B, PTPRG, PTPRM, RAB20, RGS12, RHOBTB2, ROR1, SEC22C, SGPP2, SLC7A5, SNTB1, SORL1, SS18L2, TBCD, TFAP2B, TGM3, THADA, TRIM21

Column: epi-10-1445-s2.xlsx-deinc2dep-gene
Caption: Click here for additional data file
Genes (249): ABAT, ABCC5, ABR, ABTB3, ADARB2, AFAP1, AFDN, AFF3, AIM2, AIRE, AKR7A2, ANKFY1, ANO9, AQP2, ARL14EP, ARL8B, ASIC5, ATP6V1B1, ATP8A2, AURKC, CACNB2, CAMK2B, CAVIN2, CCDC92, CD74, CDO1, CDSN, CENPM, CFAP46, CFAP95, CHLSN, CHORDC1, CLASP1, CLMN, CPS1, CRTC1, CRYL1, DENND2D, DLG5, DLGAP2, DMRTA2, DNAAF9, DOCK2, DOCK4, DTD2, EFNB2, EHBP1, EIF4E3, EPDR1, EPS8L1, EXOC2, EYA4, FABP6, FAM124B, FAM227B, FCGBP, FCMR, FDX1, FGF7, FIP1L1, FPR2, FXYD1, FXYD7, GAK, GALNT2, GALNT9, GLDN, GOLGA3, GRAMD4, GREM2, GRIN2A, GRIP1, GRM3, GSTO2, HAGH, HAND2, HDLBP, HEG1, HEPACAM2, HLA-DQB2, HLA-DRB5, HOPX, HOXA1, HSD17B2, IFT140, IGFALS, IGFL2, IGSF9B, IQSEC3, IRAG1, IRX4, ITGA6, ITPR3, JARID2, KANSL1, KAT7, KCNJ5, KCNK3, KIAA0825, KIAA1614, LDHAL6A, LDLRAD3, LEPR, LEPROT, LGR6, LHX8, LMAN2, LMF1, LPCAT1, LRRC32, LRRN4, LTB, MACROH2A1, MAD1L1, MAN1A1, MAP7, MAST1, MATR3, MCCC1, MDGA1, MEF2A, MEIS2, MFHAS1, MIS18BP1, MOV10L1, MPZL3, MS4A8, MSRA, MXI1, MYF5, MYO5C, MYT1L, NAV1, NBR1, NCALD, NCOA4, NPHP4, NRTN, NRXN2, NRXN3, NXN, OR52L1, OSR2, PALMD, PAX9, PCDHA1, PCDHA2, PCDHA3, PCDHA4, PCDHA5, PCDHA6, PCDHA7, PCDHA8, PDE6B, PDLIM5, PHKG1, PLK5, PMM1, PNMA8A, POU5F1, PPP1R10, PRKAG2, PSORS1C1, PTPRG, PTPRJ, PTPRN2, PXDN, PYGO1, RAB6B, RAD54B, RAI14, RASSF5, RBM20, RBM45, RBPJ, RESP18, RGPD5, RGPD8, RGS9BP, RNF24, RPRD2, RUNX2, RXRA, SCARA5, SCGB2A2, SDK1, SEMA3E, SEMA5A, SEMA6D, SERTAD2, SHISA3, SHISA4, SIM2, SLC25A29, SLC29A1, SLC44A2, SLC45A1, SLC66A1, SLC7A5, SMOC1, SMOC2, SMOX, SND1, SORCS2, SOX11, SPMAP1, SPON2, ST3GAL5, ST3GAL6, ST6GAL1, ST8SIA1, TAF1C, TAF4, TBC1D28, TCAF1, TDP2, TEK, TERF1, TF, TFAP2B, THBS2, TLE6, TMEM132D, TMEM186, TMEM220, TMEM71, TNFAIP8, TNFRSF6B, TNFSF4, TNRC18, TRAPPC12, TRAPPC9, TRIM62, TSPAN8, UBAC2, UCK2, USP4, VN1R1, WNT3, WNT5B, WSCD2, WWOX, ZC3H11A, ZDHHC7, ZFAND2A, ZFPM1, ZIM3, ZNF487, ZSCAN10

Column: epi-10-1445-s2.xlsx-HGHEDLV2-gene
Caption: Click here for additional data file
Genes (200): ACVR2B, ADAP1, AFAP1, AIG1, AJAP1, AKIP1, ALDOA, ALS2CL, AMDHD1, ANKRD30B, ANKRD44, ANKS1B, APCDD1L, AQP12A, ARID1B, AS3MT, ASB17, ATP11A, BLACAT1, BMP5, BMPR1B, BOD1L1, BTNL8, C1orf226, C3, C7orf25, CA4, CALD1, CATSPER2, CCN2, CCNA1, CDK11B, CDKL2, CFAP53, CFL2, CHLSN, CLEC2L, CLEC7A, CLNK, CLYBL, CMIP, CNTN3, CPVL, CSMD3, CTBP2, CUX1, CXCL14, CYFIP2, CYP26B1, DBX2, DCBLD2, DENND2B, DIP2C, DIXDC1, DNAH10, DNAH2, DOK1, EBPL, EFHD1, EFR3A, EIF3B, EIF5, ELFN1, ENOX1, EPHX1, FAM228A, FCRLA, FGF12, FHIP2A, FIBCD1, FN3K, GALNT9, GGTA1, GJB2, GNAS, GOLIM4, GPC5, GRID1, HAUS6, HDAC9, HGS, HOXA4, HPCAL1, IL21R, IMMP2L, IQCE, ITGB8, KCNIP4, KIAA0930, KLC3, LDB3, LDLRAD3, LIN7B, LMO7, LMOD1, LOC728392, LOXL3, LRRC8E, LSS, MAFA, MAGI2, MAPK8IP3, MBD1, MIDEAS, MLXIPL, MOBP, MORN1, MS4A15, MTMR7, MUC4, MYH13, NCKAP5, NDRG4, NEU1, NHLH2, NHSL1, NID2, NINJ2, NKX2-3, NOL6, NOS1AP, NOX5, NRP2, OR2B11, OR5D16, PARL, PAX8, PCDHA1, PCDHA2, PCDHA3, PCK1, PDE4B, PEAR1, PEBP4, PKD1L1, PLA2G4D, PLK5, PLOD2, PLXND1, PPP1R3B, PRSS50, RANBP3L, RAPGEF5, RBFOX1, RDH10, RFC3, RGMA, RIMS3, RNF216, RNF39, RPS6KA2, SGTA, SH3RF1, SHISA4, SLC22A7, SLC25A21, SLC2A9, SLC35E2B, SLC39A14, SLC6A12, SLC7A11, SLC9A3, SNX20, SNX29, SOST, SPAG11B, SPG21, SPMIP8, ST6GALNAC3, STAT5B, STOX2, STPG4, STXBP1, SYCP2L, SYNE1, TBC1D2, TBCD, THSD4, TMCO5A, TMEM132C, TMEM151B, TMEM26, TP73, TRIM15, TRIM71, TSC22D2, TYW1B, UAP1L1, UBL5, UNC5D, WBP2NL, WNT6, ZCCHC14, ZFHX3, ZG16B, ZNF532, ZNF536, ZNF608, ZNF83, ZSWIM9
